Paper: PMC12579482
Gene lists read by software from the paper's tables and supplementary files (Rummagene). Names were converted to human gene symbols, whatever the organism studied; row order is not kept.

Column: peerj-13-20260-s003.docx-0-Table_S1_159_NRGs_from_KEGG_in_LUSC
Genes (31): SPATA2L, XIAP, CAMK2A, VDAC1, TRAF5, SPATA2, TRADD, SLC25A5, CYBB, RIPK3, PPID, BIRC2, CYLD, CAMK2D, TRAF2, CFLAR, RBCK1, SLC25A6, SLC25A31, VDAC2, SHARPIN, RIPK1, TNFRSF1A, FADD, RNF31, BIRC3, CAMK2B, CASP8, SLC25A4, TNF, CAMK2G

Column: peerj-13-20260-s003.docx-0-Table_S1_159_NRGs_from_KEGG_in_LUSC_1
Genes (32): CHMP2B, CASP1, PYGL, PLA2G4E, PLA2G4F, PLA2G4D, CAPN1, GLUD2, VDAC3, MAPK8, PYGB, FTH1, PGAM5, GLUL, JMJD7-PLA2G4B, NLRP3, PLA2G4C, PYCARD, CHMP2A, FTL, DNM1L, MAPK10, ALOX15, PLA2G4A, GLUD1, MAPK9, CAPN2, SMPD1, IL1B, PYGM, MLKL, PLA2G4B

Column: peerj-13-20260-s003.docx-0-Table_S1_159_NRGs_from_KEGG_in_LUSC_2
Genes (32): IFNA13, CHMP1A, TNFRSF10B, IFNA2, IFNA1, VPS4A, FAS, TNFSF10, CHMP7, CHMP5, VPS4B, FAF1, CHMP4C, IFNA8, CHMP4B, TNFRSF10A, IFNA7, IL33, IFNA5, FASLG, CHMP3, IFNA14, RNF103-CHMP3, CHMP1B, TRPM7, IFNA4, IFNA6, CHMP4A, IL1A, HMGB1, IFNA10, CHMP6

Column: peerj-13-20260-s003.docx-0-Table_S1_159_NRGs_from_KEGG_in_LUSC_3
Genes (32): IFNGR1, IFNA17, TNFAIP3, TYK2, TLR4, STAT2, TICAM1, STAT6, HSP90AB1, IFNAR1, IRF9, IFNG, JAK3, ZBP1, IFNGR2, STAT1, TICAM2, IFNA21, IFNA16, TLR3, STAT3, SQSTM1, IFNAR2, STAT4, STAT5B, STAT5A, IFNB1, JAK2, JAK1, EIF2AK2, USP21, HSP90AA1

Column: peerj-13-20260-s003.docx-0-Table_S1_159_NRGs_from_KEGG_in_LUSC_4
Genes (32): H2AC18, H2AJ, BCL2, PARP1, BID, H2AC21, PPIA, H2AZ1, MACROH2A1, MACROH2A2, H2AC7, H2AC4, H2AC1, BAX, H2AC25, H2AC8, H2AC20, H2AC12, H2AZ2, H2AC11, H2AC17, H2AC13, AIFM1, H2AB2, H2AC19, H2AB3, H2AC14, H2AB1, H2AX, H2AC15, H2AC6, H2AC16

Column: peerj-13-20260-s004.docx-0-Table_S2_35_NRGs_among_the_DEGs_between_LUSC_and_normal_samples
Genes (35): STAT5B, FADD, MLKL, AIFM1, CAMK2A, RNF31, STAT5A, SLC25A5, NLRP3, PARP1, RIPK3, BID, HSP90AB1, EIF2AK2, STAT1, PLA2G4E, PYGM, PYGB, JAK3, IL1A, VDAC1, FTH1, IRF9, IL33, STAT4, FAS, CHMP4A, PLA2G4B, CFLAR, CHMP4C, VPS4B, TICAM2, PGAM5, TLR4, PLA2G4C
